Paper: PMC7406876
Gene lists read by software from the paper's tables and supplementary files (Rummagene). Names were converted to human gene symbols, whatever the organism studied; row order is not kept.

Column: ol-20-04-11894.nxml--Gene_name
Caption: for MMR are presented in Fig. 1. The results regarding MMR are summarized in **Table III**  Mismatch repair status and genetic mutations present in this group of early-onset nonpolyposis colorectal cancersGene 2PIK3CAKRASDNMT3ABRAF
Genes (17): ABL1, ALK, BRAF, DDR2, DNMT3A, EGFR, ERBB2, FLT3, KIT, KRAS, NPM1, NRAS, PDGFRA, PIK3CA, RET, SMO, TSC1

Column: ol-20-04-11894.nxml--Case_no
Genes (21): BBS9, C12orf57, C2, C3, C4A, C5, C6, C7, C9, CD82, CKLF, CNOT11, MIEN1, NUCLEOLIN, PLAC8, POLR3E, POLR3F, POLR3G, POLR3H, SUPT20H, TBL1XR1

Column: ol-20-04-11894.nxml--Unnamed_2
Genes (8): ABL1, BRAF, DDR2, ERBB2, KRAS, NRAS, PIK3CA, TSC1
